Paper: PMC6249321
Gene lists read by software from the paper's tables and supplementary files (Rummagene). Names were converted to human gene symbols, whatever the organism studied; row order is not kept.

Column: Data_Sheet_1.docx-0-Supplementary_Table_1_Reagents_used_for_macaques_flow_cytometry_studies
Caption: and CD163 in HBC by flow cytometry (Figure 1; Table 1, workflow detailed in **Supplementary Material**)  Click here for additional data file
Genes (5): CD68, CD163, CD209, CD14, FCGR1A
